Paper: PMC12389195
Source: Rummagene, which extracts columns of genes from supplementary tables. Genes are given as human symbols even where the study used another organism, and not in the table's order.

Column: pharmaceuticals-18-01205.nxml-Table_3-Target_Protein
Genes (10): EGFR, TLR4, BCL2, PDGFRA, CHRM1, RXRA, RELA, HSP90AA1, ERBB2, GSK3B

Column: pharmaceuticals-18-01205.nxml-Table_3-Target_Protein_1
Genes (9): NFKB1, ITGB7, AKT1, FLT1, IL6, NOS3, MAPK1, PIK3R1, MCL1
